Gene lists read by software from the paper's tables and supplementary files (Rummagene). Names were converted to human gene symbols, whatever the organism studied; row order is not kept.

Genes (29): ABHD12, B2M, C1QA, C1QB, C1QC, CD63, CD68, CD9, CREG1, CST3, CST7, CTSA, CTSB, CTSD, CTSL, CTSS, CTSZ, CYBA, FCER1G, GRN, HEXA, HEXB, ITGB5, LAPTM5, LY86, OLFML3, SYNGR1, TIMP2, TYROBP
Column: DataSheet1.pdf-2-Unnamed_1

Genes (26): ACTB, ALDOA, APOE, BSG, C1QB, C1QC, CCL3, CCL4, CD68, CD9, CITED2, CTSD, CTSS, CTSZ, DUSP1, FOS, H1-2, HEXB, HSPA5, KLF2, SGK1, SYNGR1, TIMP2, TMEM176A, TMSB10, TYROBP
Column: DataSheet1.pdf-2-Unnamed_6

Genes (30): ADAM28, ANKLE2, ATP2A2, CD74, CLEC2B, EGR1, HES1, HLA-DRB1, IDO1, IL33, KRT13, LYN, MARCHF6, MTUS1, MUC13, PCMTD1, POLR2G, RAMP1, RGCC, RIN2, RSRC2, SCG2, SF3B1, SLC6A6, SMIM5, STAT2, SUN1, TAP1, TRIM7, XIAP
Column: DataSheet1.pdf-4-Unnamed_1

Genes (27): ADIRF, AGR2, ANXA1, AQP5, ATP1A1, BPIFA1, BPIFB1, CSTA, FABP5, GDF15, IFI6, LCN2, LY6D, MGST1, MSMB, MT1E, MT1X, PERP, PI3, PIGR, RARRES1, S100A14, S100A9, SERPINB3, SPRR3, TACSTD2, VMO1
Column: DataSheet1.pdf-4-Unnamed_6

Genes (29): ARHGEF9, ATP5MF, CHCHD10, CLTA, CYFIP2, FAM219A, FXYD6, GABRB3, GLRB, GPM6B, GPR162, HNRNPA2B1, IGF1R, KRIT1, LMTK1, NDUFC1, NEDD4, PCBP2, RCAN2, RPL37, SBNO1, SETD3, SPTAN1, SPTBN1, SRSF1, STX4, UBE4B, VAT1L, ZDHHC21
Column: DataSheet1.pdf-5-Unnamed_1

Genes (29): ATP5MF, CHCHD10, CLTA, CYFIP2, FAM219A, FXYD6, GABRB3, GLRB, GPM6B, GPR162, HNRNPA2B1, IGF1R, KRIT1, LMTK1, NDUFC1, NEDD4, PCBP2, PI4KA, RCAN2, RPL37, SBNO1, SETD3, SPTAN1, SPTBN1, SRSF1, STX4, UBE4B, VAT1L, ZDHHC21
Column: DataSheet1.pdf-5-Unnamed_6

Paper: PMC13714505
